Paper: PMC5863796
Source: Rummagene, which extracts columns of genes from supplementary tables. Genes are given as human symbols even where the study used another organism, and not in the table's order.

Column: 13046_2018_Article_738.nxml--Name
Caption: reagent Kit (Takara Bio Inc, Shiga, Japan) for RT-qPCR and using the PrimeScript™ II **1**  Sequences of the primers used to detect genes expression by RT-qPCRGDF15FABP4PPARγC/EBPαHSLATGLGAPDH
Genes (5): FABP4, GAPDH, GDF15, LIPE, PNPLA2
